Source: Rummagene, which extracts columns of genes from supplementary tables. Genes are given as human symbols even where the study used another organism, and not in the table's order.

Genes (13): GATA3, IL6, YWHAZ, AHR, IFIT5, FAS, HSPA1A, IL18, PRDX4, HLA-C, GHR, VEGFA, PRDX6
Column: life-12-00258.nxml--Gene
Caption: uncontrolled factors that occurred as a result of opportunistic samples acquired for this study (**Table 4**)  Mixed effects statistical models (corrected for multiple tests) were used to simultaneously estimate and account for multiple influences on gene expression levels. We used linear mixed-effects models to analyze the influence of sex, location, and species on each gene expression level. Parameter estimates for all model effects were calculated using the lme4 package in R 2.8.1 [50]. Significance was determined at p ≤ 0.05. p values are reported. Location and species had significant effects on the expression levels of most genes, while sex significantly influenced expression levels of 50% of the genes examinedAHRGATA3GHRHSP70IFIT5IL-18IL-6MHCNr3c1PRDX4PRDX6THRaTNFRSF6VEGFA

Paper: PMC8880734
